Source: Rummagene, which extracts columns of genes from supplementary tables. Genes are given as human symbols even where the study used another organism, and not in the table's order.

Genes (16): ARSD, DDX3X, EIF1AY, EIF2S3, KDM5D, KDM6A, NLGN4Y, PUDP, RPS4X, RPS4Y1, RPS4Y2, USP9Y, UTY, ZFX, ZFY, ZRSR2
Column: main.nxml-Table_2-Gene

Genes (16): APOD, ATG7, CPAMD8, FAM13C, FERMT3, FXYD6, MSRB3, NET1, RCN2, RNASEK, STC2, TACC3, TNPO1, TPRG1, TRIM23, TRMT1
Column: main.nxml-Table_3-Gene

Genes (145): ACKR4, AMPH, ANG, AP1B1, APOD, ARFIP1, ARSD, ATG7, ATL1, ATP8B4, B3GALNT1, BACC1, BCAP29, CA5B, CCDC7, CCDC80, CEPT1, CES1, CISH, CNBP, CPAMD8, CREBRF, CRYZL1, CYBB, DDX3X, DDX43, DLG3, DOK5, DUSP26, DYNC2LI1, EDEM2, EIF1AX, EIF1AY, EIF2S3, EIF4E3, EXTL2, FAM13C, FAT4, FBXO3, FERMT3, FHL1, FRAS1, FXYD6, GEM, GEMIN8, GINM1, GLT8D1, GLYATL2, GMCL1, GNPDA2, GOLGA7, GOLM2, GPC5, HYLS1, INPP5J, KCNS3, KDM5D, KDM6A, KIF1A, LAMP2, LGR4, LRRC40, MANEA, MAP3K1, MAP3K20, MATR3, MBIP, MEOX1, MOB4, MORF4L2, MSRB3, MXRA5, NAE1, NCF2, NDEL1, NECTIN3, NET1, NLGN4Y, NRP1, NUP35, OAT, PCID2, PDE5A, PGAP4, PLEKHA3, PNRC2, PRKX, PUDP, PXYLP1, PYURF, RCN2, RGPD8, RNF11, RNF135, RPS4X, RPS4Y1, RPS4Y2, RYK, SBDS, SEPTIN6, SFRP4, SLC16A4, SLC25A36, SLC38A6, SLC39A6, SLC7A8, SNRPN, SOX15, SPAG9, SPESP1, STC2, STS, SYT11, TACC3, TBC1D8B, TCEAL7, TGFB2, TMEM14A, TMEM237, TMEM43, TMEM98, TMSB4Y, TNFRSF21, TNPO1, TPD52L1, TPRG1, TRAPPC2, TREX2, TRIM23, TRMT1, TTLL7, TXNRD1, UBA1, UBA3, ULBP2, UMAD1, USP9X, USP9Y, UTY, XG, ZFX, ZFY, ZNF32, ZRSR2, ZWINT
Column: mmc2.xlsx-p-value_significative-Symbol

Paper: PMC12399057
